Paper: PMC3406964
Gene lists read by software from the paper's tables and supplementary files (Rummagene). Names were converted to human gene symbols, whatever the organism studied; row order is not kept.

Column: 1471-2164-13-152.nxml--Motif
Caption: To this end we carried out a supervised motif analysis using the Clover algorithm [**2**]  Motif enrichment in mouse ES cell putative enhancersSP1KLF4#SOX2#POU5F1#SOX4SOX11ESRRB#KLF7ESRRANR4A2STAT3#ZIC2ZIC1RARAASCL2NR2F2ZIC3RORANFE2L2 (NRF2)RXR::RAR_DR5TEAD1
Genes (19): ASCL2, ESRRA, ESRRB, KLF4, KLF7, NR2F2, NR4A2, POU5F1, RARA, RORA, SOX11, SOX2, SOX4, SP1, STAT3, TEAD1, ZIC1, ZIC2, ZIC3

Column: 1471-2164-13-152.pdf-11-Motif
Genes (14): ASCL2, ESRRA, KLF7, NR2F2, NR4A2, RARA, RORA, SOX11, SOX4, SP1, TEAD1, ZIC1, ZIC2, ZIC3
